Source: Rummagene, which extracts columns of genes from supplementary tables. Genes are given as human symbols even where the study used another organism, and not in the table's order.

Genes (11): GJA8 COL1A1 PLOD2 OPTN CYP1B1 MYOC OAT PITX2 FOXC1 PAX6 ADAM9
Column: pone.0316714.s004.xlsx-Case_Studies-Gene_involved

Paper: PMC12132956
